Paper: PMC12877200
Gene lists read by software from the paper's tables and supplementary files (Rummagene). Names were converted to human gene symbols, whatever the organism studied; row order is not kept.

Column: 41419_2026_8413_MOESM1_ESM.pdf-3-ITGB3
Genes (7): ITGB7, ITGB6, CYP27A1, ETS2, ITGB4, ITGB5, ITGB8
